Gene lists read by software from the paper's tables and supplementary files (Rummagene). Names were converted to human gene symbols, whatever the organism studied; row order is not kept.

Genes (19): ADCY1, AFF3, CACNG4, CPB1, FAM3B, IFI27, LDLRAD3, MAGED2, MAPT, MCCC2, MUCL1, NEK10, PHGR1, RIMS4, STARD10, STC2, TBC1D9, TMEM47, TRH
Column: 41467_2023_43105_MOESM4_ESM.xlsx-s16e-Name
Caption: Source data

Paper: PMC10636043
